Source: Rummagene, which extracts columns of genes from supplementary tables. Genes are given as human symbols even where the study used another organism, and not in the table's order.

Genes (5): KIR3DL1, KIR3DS1, KIR2DS1, KIR2DL1, KIR3DL3
Column: 251_2018_Article_1064.nxml--Previous_designations
Caption: in order of their deposition into a generalist sequence databank, GenBank/EMBL-ENA/DDBJ (Benson et al. 201**7**)  Allele designations and their previous namesKIR2DL1KIR2DS1KIR3DL1KIR3DL2–001KIR3DL1PKIR3DL3KIR3DS1KIR3DS1–002

Paper: PMC6096839
